Source: Rummagene, which extracts columns of genes from supplementary tables. Genes are given as human symbols even where the study used another organism, and not in the table's order.

Genes (5): GAPDH, MMS22L, POU5F1, SOX2, SOX9
Column: Table_2.docx-0-Name
Caption: (ECL) (Millipore, WBKLS0100, MA, United States). Information on the primary antibodies is provided in **Supplementary Table 2**  Click here for additional data file

Paper: PMC8191464
